Source: Rummagene, which extracts columns of genes from supplementary tables. Genes are given as human symbols even where the study used another organism, and not in the table's order.

Genes (24): HOXD11, CHFR, EPB41L3, FHIT, APC, DAB2IP, CYP1B1, GADD45A, CST6, BRCA2, CDKN2B, ATM, BMP6, HOXA5, CALCA, CDX2, ABCB1, GPC3, CDKN1B, CAV1, CXCL12, CADM1, DSC3, DAPK1
Column: nihms805682.nxml--Gene_symbol
Caption: methylation level was found in controls all of whom delivered AGA infants at term (**Table 5**)  Comparison of 3rd trimester DNA methylation (%) among cases of spontaneous preterm delivery (with and without reduced fetal growth) and term controls*nABCB1APCATMBMP6CAV1CADM1CDKN1BCDKN2BCHFRCST6DAB2IPDAPK1DSC3EPB41L3FHITGADD45AGPC3HOXA5HOXD11BRCA2CALCACDX2CXCL12CYP1B1

Paper: PMC4975560
